Paper: PMC10644545
Source: Rummagene, which extracts columns of genes from supplementary tables. Genes are given as human symbols even where the study used another organism, and not in the table's order.

Column: 40001_2023_1468_MOESM3_ESM.docx-0-gene_name; 40001_2023_1468_MOESM3_ESM.docx-0-gene_id
Caption: “DESeq2” package was applied to perform gene differentiation analysis on **3**  Additional file 3: Table S2. Top 50 of GRID2IP-related differential expressed genes
Genes (23): SAGE1, SOHLH1, CLPSL1, CSAG1, PAGE1, MAGEA9B, GABRG3, NMRK2, MAGEA12, MAGEA4, ADAMTS20, RSPO4, CLEC2L, MAGEB1, SLC10A2, ZNF716, LGSN, MAGEC2, MAGEB6, MAGEA3, KLK5, MAGEA6, CDH9

Column: 40001_2023_1468_MOESM6_ESM.docx-0-node1
Caption: by STRING database (The top 50 associated interacting proteins are presented in Additional file **6**)  Additional file 6: Table S5. 50 items of STRING Protein interaction
Genes (30): CRP, SERPINB3, SPRR2E, MUC6, LRP2, UPK2, SPRR2D, GALNTL5, REG1A, SPRR2G, CXCL10, IL1A, DEFA5, CYP1A1, GABRA5, SPRR1B, SPRR1A, EPPIN, CACNG1, SFTPC, KLK5, ALDH1A2, CSAG1, SPRR3, NEUROG3, GALNTL6, REG3A, KRT5, TEX15, APOA4

Column: 40001_2023_1468_MOESM6_ESM.docx-0-node2
Caption: by STRING database (The top 50 associated interacting proteins are presented in Additional file **6**)  Additional file 6: Table S5. 50 items of STRING Protein interaction
Genes (30): GALNTL5, NEUROD1, SPRR2D, CXCL10, SPRR2E, GALNTL6, SPINK9, H2BC3, SPRR1A, SFTPB, REG1B, CXCL11, CYP1A1, MUC5AC, MAGEA12, MAGEA3, SEMG1, CFHR4, SPRR3, APOA4, UPK1A, IDO1, KRT2, APOA5, SPRR2A, SPRR2G, ALB, GABRA3, CACNG4, SERPINB4
